Paper: PMC12081695
Source: Rummagene, which extracts columns of genes from supplementary tables. Genes are given as human symbols even where the study used another organism, and not in the table's order.

Column: 41598_2025_1907_MOESM1_ESM.pdf-0-Genes
Genes (38): IGFBP5 TM9SF2 ANXA7 CXXC5 SH3GL2 FCER1G MTMR9 SAP30 GNG2 CYB5R4 ACAT1 TMX4 SLC2A1 PLK2 RMDN3 VPS45 EPHX4 P4HA1 MRM3 FBXL5 VPS4B NAP1L5 DEPP1 RNF14 TPGS2 ANGPTL4 VEGFA SAE1 ZFYVE27 CFL2 WDR77 PIGB DIRAS2 RXRA TIMM17A USP46 LIPT1 CCT2

Column: 41598_2025_1907_MOESM1_ESM.pdf-1-PSEN2
Genes (40): PPP1R3B CLTC SLC39A14 CDS2 SSC4D SRPRB GTPBP2 GLRX5 EPS8L2 SLC25A20 LANCL1 LILRB3 UROS FES USP8 TOR1A POLR2B YARS2 PSMC1 MTERF2 ADM MTCH1 SLC6A12 TAGLN3 INPP5A KCNC2 CMPK1 IRF7 TIMM23 SH3BGRL2 FOSL2 CYP4X1 SUSD1 PPP2CA TGM2 EHD2 ADGRB3 DYNC1LI1 AREL1 MLX

Column: 41598_2025_1907_MOESM1_ESM.pdf-2-CDC37L1
Genes (42): RNF220 TIMM22 NTRK1 FBXO42 GDF15 KNOP1 POP7 PNMA3 LRRC49 SLC17A8 H1-3 DCTPP1 ATP6V1G2 ATXN7 GABRG2 DHX36 HILPDA KLHL34 TSPYL5 BPNT2 SLPI TRIM37 ARRDC2 IMMT MAP2K6 CYP1B1 PAK6 GBP2 ITFG1 C1orf162 ARL1 MAGEE1 GOT1 RCN2 PPP1R13L MAFF ANKHD1-EIF4EBP3 STRAP PABPC1 TBCE PFKFB4 ZNF627

Column: 41598_2025_1907_MOESM1_ESM.pdf-3-BBX
Genes (39): SLC25A5 ADAM8 RBMX2 GPRASP2 SYT13 GNL3 SUCLA2 SLC11A1 ATP6V1A FAM162A PSMD14 UXS1 HK2 PXN JMJD6 CIBAR1 B4GALT1 OPA1 VDAC3 IFITM2 CA9 KCNAB1 LEPROTL1 MIA3 TCERG1L PSMD5 ADRA2C LDHB PFKM MRPL39 SH3GL3 LRRN3 ENOX2 POU4F1 ZNF395 SC5D THTPA TPI1 NDUFA8

Column: 41598_2025_1907_MOESM1_ESM.pdf-4-SRGN
Genes (42): PTDSS1 REEP5 ANG JUN POLR3F PNMA1 MYF6 ABHD14B MRPS15 DYRK2 PPARGC1A COPG1 SMIM3 MLLT11 TRAPPC13 ATP1B1 OSTM1 SMS EPB41L3 ATG13 SLC39A2 PSMB7 RTL6 ATP5PO ZNF57 ACTR10 IL6R TMEM41B C1QBP DDHD2 RELA IMPA1 DOLK GLCCI1 SLC60A1 EDRF1 SERTAD4 CTPS1 WDR12 TIGD5 SLC6A1 TUSC2

Column: 41598_2025_1907_MOESM1_ESM.pdf-5-OCIAD1
Genes (39): PPIA SNX13 UBAC1 NKX3-1 CD86 HINT1 CGREF1 PAWR CETN2 TM2D2 EXO5 COA3 BCL3 PKIB PPP2R3C AMACR TNFRSF10B SLBP COQ3 KLHL42 EIF5 DCUN1D2 FOXO1 FBXO3 GALNT10 CNNM3 ACOT7 TRUB1 GPR84 EXOC1 PSME2 PLOD2 PGAP4 GMFB CDC50A HNRNPA1 ADRB2 ACTN1 S1PR2

Column: 41598_2025_1907_MOESM1_ESM.pdf-6-MCF2
Genes (42): LGALS3BP MAK16 LIMS1 TMEM200A CEBPD YEATS2 SDC2 PEX2 MRPS27 FPR1 SYNGR3 ATF3 ABAT RHOG LYPD6B PRDM13 STRC CRYBB3 COMMD4 VGLL3 ADPRHL1 GPC3 GSTA4 SRPK2 ASPHD1 CABIN1 RETREG1 AIFM3 ABCC6 UTP18 PXDNL UCHL1 NDUFS5 FKBP11 CASD1 NIPSNAP2 MAVS SPOCD1 SRFBP1 RNF213 ZNF134 RALGAPB

Column: 41598_2025_1907_MOESM1_ESM.pdf-7-RWDD2B
Genes (40): C8orf58 MAP3K6 BEX2 MEX3B GTF3C3 CRHR1 MRPL45 SLC35A1 PRPS1 SYT4 MTF1 PRPSAP1 TACO1 YRDC SLC25A46 PNMA5 TUBB3 BTBD10 REPS2 NPM2 CHMP2B PELI2 UBQLN1 TMEM62 GADD45B PRKRIP1 HOXB2 LRRC8B SCN4B CCZ1B EBF1 EPDR1 PPP2R1A OAT GCSH SHMT2 LSM14B IL6 FKBP9 BACE2

Column: 41598_2025_1907_MOESM1_ESM.pdf-8-MFF
Genes (33): PPIAL4A IRF1 GFM1 SCFD2 RAB38 ILF2 NDUFB8 SPIRE1 MARCKS XK IER3 NEFL KIFAP3 NPR3 MGARP AZI2 AFAP1L1 SLC35F1 EIF3K GATD3 FAXC NCS1 EMC9 STMN3 IER5L PRRT3 TSKU KCNE4 HDHD2 SAV1 CFAP68 SLC26A6 RAC2

Column: 41598_2025_1907_MOESM1_ESM.pdf-9-Genes
Genes (35): ELP6 EID2B BAIAP2L2 CCT2 ARFIP1 ZNF407 ABCB10 PAIP2 SRSF2 TRIM63 ELOB INTS14 REEP3 CLDN19 FAM135A RBPJ FAM162B DNAJC9 SLC25A3 FXYD5 RPS6KA5 LONRF2 VPS4B PSMA2 MTDH BCAS2 EIF4EBP1 PRDM4 SLC25A46 FANCF SSBP1 SARAF TGM2 MIA LARP6

Column: 41598_2025_1907_MOESM1_ESM.pdf-10-VSTM2A
Genes (40): PHLDB2 CAMK2G TMEM109 PSMB3 NCKAP1 PI16 RPS18 WDR90 TENT2 VASH1 ZNG1B TDRKH RFXAP PPP1R15A DHTKD1 ARMCX1 SFMBT1 MIF CLNS1A ARV1 LAMB2 EMC9 SYT9 PCDHA11 NUDT5 SMIM12 MTA1 H3-3B PHAX FAM110A RPL5 TNFAIP8 APEH MBD6 MORF4L1 SMS MAK16 SCD5 HDAC7 PHB2

Column: 41598_2025_1907_MOESM1_ESM.pdf-11-NIF3L1
Genes (37): INO80 PRRT2 YRDC ATP6V1G1 LIMA1 NUDCD1 RNF24 ANKK1 TMEM126B KRT18 MTUS1 SELENOI APEX1 PROSER1 SNX4 ADRA2C TVP23B PHF10 STX4 MECR OCIAD2 BEX4 SIRT1 NME7 CBX1 ADGRB3 LONRF1 ANXA7 SUMO3 SLC25A36 DGCR6L TLE3 SSU72 PRKAR1A BATF3 MYO1F PPP1R10

Column: 41598_2025_1907_MOESM1_ESM.pdf-12-GALNT10
Genes (41): CEP41 GTF2F2 MAGED2 MACIR TM7SF3 SLBP SSH1 PAFAH1B2 EGFL6 NOX4 SRSF3 NAV2 TMEM209 KIF1C KCTD16 TUB LSG1 IFT80 ECHDC1 VTI1B BBS10 ZNF3 PRSS35 BCKDHA PRPS1 POLR3B GOLGA7 ATMIN RBM45 MECP2 TIMM21 DAZAP2 POU2AF1 LCMT2 TIMM23 ZNF624 RNF138 RNF149 SELENOH FOSL2 RSRC2

Column: 41598_2025_1907_MOESM1_ESM.pdf-13-NUDT6
Genes (41): RPA3 COA5 WIF1 CRBN UNK RELCH COG8 TMEM138 FAM3C BACE2 MSRB1 CTR9 EHD2 DPYSL4 HPF1 SLC66A2 SON LYSMD2 DYNLL1 LMBRD1 AFG2B RPL23 GNPTG CYB5R4 NDUFAF1 MRPL10 IL6 GRHPR NDUFA5 EIF4A2 HDAC2 TRAPPC8 CCDC34 INTS10 SLC7A5 PDCD6IP TP53BP2 AP1M1 SEC31B RALA LZTFL1

Column: 41598_2025_1907_MOESM1_ESM.pdf-14-PSMG1
Genes (39): MED9 TMEM106B FAM120AOS RTCA CHD6 LAGE3 JAG1 FGF13 WDCP LYPLAL1 SMARCAD1 RINT1 EID2 ASH2L REV3L ZMIZ2 TWF1 ADAMTS9 STAB1 RPL26L1 SETBP1 TNNC1 UGP2 HTRA4 HK2 DIRAS1 METTL21A P2RX7 C12orf43 LRPPRC CLN6 TSEN2 TIMP2 KIN PREB CDK7 GABRR1 LRRC8B SYT4

Column: 41598_2025_1907_MOESM1_ESM.pdf-15-KIAA1618
Genes (42): CTSC MYRF PPP1R13L IL6R TRIP4 SF3A2 SAYSD1 C2orf68 MAGI2 TMSB15B FEZ1 PPP4R3B IMPG1 TEP1 SIRPA PIGX CHCHD1 ETV6 ESF1 RLIG1 ZHX1 DEK ERRFI1 SLC35F1 HILPDA AGK BSCL2 ZNF354A COX4I1 ZSWIM9 THBD IGFALS TNS1 SLC30A5 MSRB2 LZTS2 ZNF518A HDHD2 USP16 TUSC1 ST3GAL5 ZNHIT3

Column: 41598_2025_1907_MOESM1_ESM.pdf-16-GNPAT
Genes (40): OTUD1 EXO5 PCYOX1 NDUFB10 ALG6 PSMD10 SERPINH1 MRPL20 SLC25A22 VOPP1 MAGEL2 TMEM108 RNF170 PLPPR4 RFFL AHCYL1 TRAPPC12 GNG13 PRX DCAF5 BIVM LRATD2 GLRX5 DGCR8 ANGPTL4 PRKAB1 EEF1G RBBP4 BRSK2 LSM3 TIPRL UMPS GTF3C2 MRPL15 GFPT1 ZCCHC8 TASOR CAT MPV17L2 SLITRK2

Column: 41598_2025_1907_MOESM1_ESM.pdf-17-MTERFD3
Genes (43): COQ5 USP46 FN3KRP VAPA IFI16 GTF2A2 PLVAP EXOC3L2 KIAA0232 NUPR1 UXT TXNDC17 PIK3C3 COG3 NDUFS3 PCMTD2 GPS1 SPIN3 HOMER1 COX8A VTA1 COL4A1 FAM168B CAPN2 ATP5IF1 INO80E DYNC1I2 SINHCAF PIGM GLUL TMEM185B DUSP8 EEF1A1 MGRN1 ZFR SAMD7 LGR4 HNRNPA1 SNAPC5 LCLAT1 TMEM9B ZNF622 DCUN1D4

Column: 41598_2025_1907_MOESM1_ESM.pdf-18-SEC22C
Genes (36): DTD2 PPP3CA GEMIN6 ATG5 TAF7 PDLIM5 RETREG1 SRI SRP9 MYL6 RESF1 FBXO9 MAP9 MRPL4 NAXD DYNC2LI1 PPP3CB CALY WASF2 RMC1 ELOVL4 UBE2O RELB FYB2 PDXDC1 PFKFB2 PSMA4 STRC FAN1 TRIO HAUS1 CDC40 MESD NUS1 ARFGAP3 POMP

Column: 41598_2025_1907_MOESM1_ESM.pdf-19-TCEAL1
Genes (38): PSMB5 RWDD1 THYN1 PEX19 HMGCS1 FAM241B DHX29 CASP4 GDF15 LARP7 SRSF8 PPA1 SNX15 HSPA6 COL1A1 DZIP3 HMGCR ANGPTL2 MORF4L2 NAPEPLD PXMP2 NT5C3A KPNA5 CRYZ UTP25 ATP9B XRCC4 UQCRFS1 FOXN3 SAFB2 PAWR VDAC1 NAV1 CLIP1 SERGEF SLITRK5 CTSG DMXL1

Column: 41598_2025_1907_MOESM1_ESM.pdf-20-GTF3A
Genes (39): QTRT2 EMC1 URB2 SYNE1 SDS HSPA8 CCDC86 SLC25A11 ATP13A3 SLC2A14 TM9SF3 DAGLB POT1 DPH2 WWTR1 COA6 OPA1 MYCT1 VPS26A CCDC117 WASHC5 PPP2CA MTHFS INSYN2A ELOC FCER1G CBX3 S100A12 CYP1B1 JUND MZT1 POLR1C THTPA STAT5A TMED5 BATF GPRASP1 TEAD4 RTN4

Column: 41598_2025_1907_MOESM1_ESM.pdf-21-AEBP1
Genes (43): EIF2S2 TFEB UBR1 KDM4D PCNX4 TNFRSF1A TNKS GNE STRADB GMPS SENP2 IGHMBP2 RHBDD2 ICAM1 PPP1R3E INPP5E MADD CCSAP NR3C2 PTGES3 H2BC21 TFAM TUSC2 THEMIS2 DUSP10 BBX ISG20 EIF3I NPM1 PSMB2 MCM3AP DEPP1 UCHL5 WDR77 SLC11A1 MMP2 INIP UBTF EEF1D AAMP HAX1 POLH SKP1

Column: 41598_2025_1907_MOESM1_ESM.pdf-22-SFRS18
Genes (38): RDH12 CACNA2D3 SGTA DCTN6 SRP14 C8orf58 NCOA7 CD93 CLDN3 COX7A2L SETD6 GJA4 TRRAP CST7 ZNF30 RWDD3 SKIC8 CLASP2 TMEM147 VEZT ZNF347 C20orf204 SLCO4A1 STOM RPL18 IL10RA DACT1 MRS2 MBTD1 TEFM IL3RA HNRNPA1L2 AQP1 EPS8L2 UBAP2 CCDC90B NDFIP2 METTL2B

Column: 41598_2025_1907_MOESM1_ESM.pdf-23-USP8
Genes (41): S100A9 ZNF546 LRCH3 TACO1 HADH SCAND3 SLC30A9 BPNT2 ZNF135 RRN3 TTC33 PSMD5 POLR1H EEF1B2 KBTBD7 RNF34 MDH2 POLR2H TGFB1 TCF7L1 NTHL1 CNDP1 ERGIC1 LCE1D SH3GL3 SAE1 TGOLN2 KRCC1 S100P TDP2 CREBL2 APOL1 TEX261 SAXO6 NUP88 KNOP1 FUT8 AP2A2 ABCD4 SPAG9 SRPK2

Column: 41598_2025_1907_MOESM1_ESM.pdf-24-SOCS3
Genes (38): CRYZL1 RAPGEF2 GGCT CUL4B COX7A2 GTF2H5 CLDND1 TSKU LRIF1 SCARB1 PGRMC2 TASP1 SNAP25 ZNF554 SEMA3A TMEM60 HBM AQP9 TRAM1L1 CD8A CHAC2 EEF2 KNSTRN ATOSA YARS2 NOL7 CMKLR1 HEG1 MAPK10 SPON1 PTS ORAI1 S1PR4 NBR1 HACD3 ATP5MC1 TCAIM CALM1

Column: 41598_2025_1907_MOESM1_ESM.pdf-25-SNRPC
Genes (41): CCT6A TMX4 DENND11 ATXN10 PDC RBBP6 DDX47 PSMA1 ATXN7 COPS5 PTGR3 PCNP GFM1 SRPRB POLR2B CISD1 ARPC1A SCFD1 BDKRB2 PSMA6 TM9SF2 TBCC MAP3K3 ZNF444 NDUFB6 GATD3 HTRA2 HSPA9 TAF1B CNBP EEF1E1 HSBP1 C1QBP CXXC5 TRA2B ACOT2 XPOT RCN2 SEC14L1 FBXO3 FAM50B

Column: 41598_2025_1907_MOESM1_ESM.pdf-26-TMEM50B
Genes (43): ZBTB7A MPC1 KDM3B UCHL3 ARRDC2 PSMD14 OSBPL11 OCIAD1 MNT PPP2CB STARD7 PRPSAP1 DSTN TMEM14B USP1 MRPL3 GMFB GPAM RSL1D1 XPA SEC11C TRIM44 GPI MRPS31 SERINC1 POLR2G TMEM203 CRADD ARMCX2 ZKSCAN1 SMC3 CNIH1 MRPL9 RASSF7 ARHGEF26 BUD31 ECHS1 DHX36 STAC2 SRSF10 MAPRE1 ACTR6 RAB1A

Column: 41598_2025_1907_MOESM1_ESM.pdf-27-TSN
Genes (42): NOL3 SEC23B UBR2 SBDS PSMB4 TIMM10B PPP2R3C AREL1 RTL6 IFT54 TYW2 CUL4A UBE2A GFM2 ADD3 SLC25A33 CNGA1 EHMT1 NARS1 B3GALT6 F11R PELI2 TPD52 NME1 PHLPP2 ARFGEF1 SLC25A17 HERC1 MAGEH1 APPBP2 UBA2 CEP15 SCYL3 PTBP2 EMC7 FOXD2 CACNB2 NUP160 PTPRF ZNF395 NME5 LRRC49

Column: 41598_2025_1907_MOESM1_ESM.pdf-28-PPIL1
Genes (43): MFAP1 NAP1L5 SPHK1 NFS1 DCAF13 SH3GL2 TMCO1 RPS6KB1 MAPKAPK5 EIF3J HSD11B1 ZNF655 TSPYL1 VEGFA TXNDC9 WIPF1 MED4 SLC35A1 OAT PLRG1 TAF9 MRPS35 GTF3C6 B4GALT1 DIABLO CD40 RARA ZNF75D EXOC1 BORCS7 MLH1 PDZD7 GLRX3 SF3B6 SAP18 BICD2 SH3BGRL3 WDR3 RTN4IP1 ZNF112 PSMD9 ATP5F1A BCL7B

Column: 41598_2025_1907_MOESM1_ESM.pdf-29-TMTC4
Genes (41): CD200 MDH1 ACSL6 UBE2E3 SNU13 ATP5PB PMS1 SLC25A5 LEPROTL1 NUP133 PJA1 ENOPH1 CHCHD4 MREG HAT1 RASL12 EED TDRD7 RMDN3 FBXO8 CCZ1B PWP1 MAN2B1 GPRASP3 IDE NHS ZDHHC13 GOLM2 SCRN3 RFX5 GPM6A RRAGC MRPL16 ADSS2 PLEKHO1 FMN1 ADGRA3 RAD17 PSMF1 CASP8AP2 LSP1

Column: 41598_2025_1907_MOESM1_ESM.pdf-30-PSMB7
Genes (41): SUCLA2 CEP20 MTX2 TPRKB SC5D GPR4 RAD23B GNG10 TMEM237 DLD B3GALNT1 PNRC2 UBE2N SELENOS TJP1 FCHSD2 SEC23A ACAT1 TRAPPC13 DHX9 SEC61B BSDC1 DCTPP1 ERH DNAJA3 TIMM17A DACH1 USF3 SLC38A1 TCAP MIA3 TMEM17 PRMT6 CYTIP FANCL ZNF180 COPS4 EIF4G2 CEBPE SCO1 MRPL24

Column: 41598_2025_1907_MOESM1_ESM.pdf-31-MRPS27
Genes (42): BTRC LRRC25 DOLK ACTR3B CYB5R1 ZBTB16 GOLGA5 TM2D2 FBXL5 RCBTB1 NSD1 AGPAT2 RALGAPB CISH ZNF562 GOPC MRPS28 SDR39U1 HINT1 BEX1 C15orf61 IMPA1 HIGD1A PXN CD47 BBS7 NDUFC2 LENG8 COMMD1 ORMDL2 HTATSF1 FITM2 RAB5IF CBL YAE1 PPP1R9B VPS29 KLHL9 ITPA PDCD10 PGM2 RBX1

Column: 41598_2025_1907_MOESM1_ESM.pdf-32-POLR3F
Genes (43): GTPBP4 CIAO2A PRR11 TMEM230 SEC13 MMP14 TMEM126A RABEPK ZNF706 HARS2 ATP5PF AAMDC SCHIP1 IARS1 POLR2C CASP3 TFG CCT5 CETN2 MRPS33 DPY19L4 TBC1D3 NKIRAS1 YWHAQ PDCD6 ERG28 WASHC3 GCC1 NUDT9 UBAC1 TMEM245 MRPL32 TAF11 KXD1 POLR3K NUP35 SELENOT SYVN1 CAMTA1 PAIP1 TSFM DDX5 SRFBP1

Column: 41598_2025_1907_MOESM1_ESM.pdf-33-DPH3
Genes (40): SNAP47 PEX3 TOR4A IGFBP5 FRY ARHGEF7 NOL11 PPT1 IER3IP1 CEMIP2 PEX2 PSMD6 MPHOSPH6 ATP6V1A DDX1 HS3ST3B1 TRUB1 CAPN3 PPIP5K2 HBZ SOX2 ADAD2 ABI1 CCNDBP1 TTC7A SF3A3 HACE1 PSMC6 NIFK HNRNPK RBL2 PFKFB3 DMPK PSMB1 EPRS1 SASH1 ACTR10 DNAJA2 COPRS ZNF148

Column: 41598_2025_1907_MOESM1_ESM.pdf-34-CCDC56
Genes (43): SNX2 GALNT11 ATP5MC3 PRELID3B TTC27 IFT57 OSTM1 CHURC1 COPS8 MAP3K6 CABIN1 MGAT2 SFXN4 UQCC1 UPF3A UNC50 AGL GTF3C3 PIM1 OARD1 SDHB ARID4B SRRM2 KIFAP3 SIDT2 OXCT1 ZNF879 DENND1A SLC4A1AP WDR35 RBM18 UBE4A BEX2 MSH2 LSM1 CDC123 TCEA1 NAT10 UBP1 LZIC METTL18 BCL3 ATP2A2

Column: 41598_2025_1907_MOESM1_ESM.pdf-35-GNL3
Genes (41): ZCCHC3 TMEM41B VEGFB CHCHD7 ATP2B1 JTB NOP10 WDR12 RAD51C ADAMTS7 UROS RTF1 TSG101 CMPK1 CCDC17 PSMA5 TMEM42 HTRA3 DNHD1 JKAMP LIX1L NSMCE4A PCSK2 C1orf162 PIGF CDH3 NDUFAB1 HSPE1 TSPYL5 C1orf50 MTMR9 HIVEP2 COPB2 CCNC RPL27 CHMP2B ENTPD4 ZCCHC9 CLTC RPF1 PDE4C

Column: 41598_2025_1907_MOESM1_ESM.pdf-36-PCMT1
Genes (39): DUSP12 LRP1B MGST3 TRAK2 DNTTIP1 RNF122 RB1CC1 RAN PSMA3 GINS3 SLC35B1 TNFRSF10B BHLHE22 TRMT10C TMEM14C ZKSCAN7 MRPS26 BOD1 P3H3 RBM4B FCN1 CNN2 DNAAF4 LAMTOR2 MRPL39 CCDC82 TMEM145 ILF2 PIGY PKIB LPP SLC9A6 HIBCH SMARCAL1 BLOC1S2 TBCE DDX46 C1QTNF5 COP1

Column: 41598_2025_1907_MOESM1_ESM.pdf-37-RCHY1
Genes (20): KLHL42 PPCS ACTN1 CCT8 TIMCC ARL1 NRXN2 TMEM185A NDUFA12 DPM1 CMTR2 THAP6 SLC16A3 NSUN2 UFL1 CDC16 RNF14 ZC3H15 CALM2 FPR1
